Gene lists read by software from the paper's tables and supplementary files (Rummagene). Names were converted to human gene symbols, whatever the organism studied; row order is not kept.

Genes (8): DDX3X, DLAT, FAM120A, FUS, GAPDH, HNRNPAB, HNRNPH3, RPS4X
Column: ADVS-9999-e77435-s001.docx-6-Gene_Sym; ADVS-13-e77435-s001.docx-6-Gene_Sym

Paper: PMC13521190
